Source: Rummagene, which extracts columns of genes from supplementary tables. Genes are given as human symbols even where the study used another organism, and not in the table's order.

Genes (8): TNFSF13B, CXCL10, CCL4, CXCL13, IL6, IL10, IL18, TNF
Column: 41467_2024_49041_MOESM1_ESM.pdf-2-Unnamed_0

Genes (13): CCL3, IL10, IL6, CCL27, TNF, CXCL10, TNFSF13B, IL18, IL4, CCL22, CXCL13, CCL4, CCL21
Column: 41467_2024_49041_MOESM4_ESM.xlsx-Sup_Fig_6-Plasma_cytokines_levels_log_pg_ml_from_the_start_of_the_mock_mosquito_challenge_through_the_4th_exposure_to_Pf-infected_mosquitoes; 41467_2024_49041_MOESM4_ESM.xlsx-Sup_Fig_8A-Correlation_matrix_of_cytokines_levels_-_P_values

Paper: PMC11189388
